Paper: PMC3727939
Gene lists read by software from the paper's tables and supplementary files (Rummagene). Names were converted to human gene symbols, whatever the organism studied; row order is not kept.

Column: 2477.nxml--Gene_symbol
Caption: transcription, including MLF1, ATF7IP2, and ATF5. This collection of transcription factors is highlighted in **Table 2**  Functional classes of genes requiring CHOP for full induction in response to proteasome inhibitionCHOPSOX2BHLHE22RUNX3STAT5AFOXO1MYCBPATF5MLF1ATF7IP2EIF2C3NOXAGAS5BIMPPAP2BDUSP6GADD34PTENHSPA1ADNAJA4UGT1A6MASP1IL1RNCXCR7IL7CAR6SLC7A2ERO1LBCYB5R1COL11A1S100A1RGS2ACOT2ELOVL7
Genes (32): ACKR3, ACOT2, AGO3, ATF5, ATF7IP2, BCL2L11, BHLHE22, COL11A1, CYB5R1, DDIT3, DNAJA4, DUSP6, ELOVL7, ERO1B, FOXO1, HSPA1A, IL1RN, IL7, MASP1, MLF1, MYCBP, PLPP3, PMAIP1, PPP1R15A, PTEN, RGS2, RUNX3, S100A1, SLC7A2, SOX2, STAT5A, UGT1A6
